Gene lists read by software from the paper's tables and supplementary files (Rummagene). Names were converted to human gene symbols, whatever the organism studied; row order is not kept.

Genes (63): MARCKS, CNPY2, RPL27A, RPS15, MRPL1, TP53RK, HGH1, PRP4K, MRPS5, SNX12, SPTLC1, PDXK, RPS17, RFC5, TIMM44, RPL28, MRPL16, RPL27, CYCS, SRSF10, CPSF7, RPS25, HSD17B11, CFL2, UBE2I, IGF2BP3, NAA50, CDK9, REEP5, STX7, SAP18, GMPPA, PBK, UGDH, NDRG3, EEF1D, GBA1, DCTD, RPS18, MRPS7, PITPNA, TXNDC12, DNAJA3, AGK, GET3, PPP2R1B, HACD3, ETFDH, TIPRL, RPL26, PELO, SNRPD2, DSTN, CPVL, CAPRIN1, ACADSB, GMPR2, RAB18, PGM2, MTHFD2, COMMD4, PEF1, MRPL19
Column: mmc4.xlsx-less_than_70kD-Gene_names
Caption: and the intensity ratio ≥2 of each molecular-weight region were selected (detailed results in **Data S3**)  Data S3. The DARTS/MS assay results of Nar

Genes (98): PTCD3, COPG1, PPP4R3A, KHSRP, MCM6, EIF3B, GSN, ACSL3, PRKCA, ELAC2, DDX21, CRNKL1, PFKM, NAGLU, CNOT10, ERMP1, ACO2, SF3B2, GTPBP1, HSPA4, WDR48, KIF3A, SEC23B, HSP90AB1, KIFBP, ACO1, NOP2, HSPA5, CUL3, NUCLEOLIN, TBL3, ANAPC4, PYGL, BOP1, PREP, HADHA, HSD17B4, NSF, CSTF3, ABCF2, NDUFS1, GMPS, SFPQ, SART3, LONP1, HSP90B1, GYS1, AMPD2, DDX42, CPSF2, ACSL1, HSPH1, ITGB1, CARS1, PRMT5, HNRNPR, KDM1A, PANK4, THOP1, THOC1, JUP, ATP6V0A2, TOP1, SEC63, DNM2, VCP, NOC2L, PDCD6IP, EHHADH, NNT, MAD1L1, NOC3L, CUL2, ZW10, HNRNPUL1, DIS3L2, ILF3, TARS1, SRP72, DDX50, PDPR, KIF3B, USP5, CPSF3, OSBP, SEC23A, ZYG11B, CUL4A, RBM28, NUP93, STT3B, NLN, DDX1, DNAAF5, STAT3, UFL1, HSPA4L, WDR43
Column: mmc4.xlsx-70-100kD-Gene_names
Caption: and the intensity ratio ≥2 of each molecular-weight region were selected (detailed results in **Data S3**)  Data S3. The DARTS/MS assay results of Nar

Genes (21): ADAR, MCM2, SEC24C, SUPT5H, UBE4B, UBR5, RAB3GAP2, ANAPC1, DHX16, TCERG1, NUP160, LTN1, MAP1B, CIP2A, NCAPD3, TNPO1, TEX10, GEMIN5, LNPEP, PSMD2, YTHDC2
Column: mmc4.xlsx-more_than_100kD-Gene_names
Caption: and the intensity ratio ≥2 of each molecular-weight region were selected (detailed results in **Data S3**)  Data S3. The DARTS/MS assay results of Nar

Paper: PMC8783118
